Paper: PMC13686613
Gene lists read by software from the paper's tables and supplementary files (Rummagene). Names were converted to human gene symbols, whatever the organism studied; row order is not kept.

Column: v1.xml-Table_3-Item; humanfactors-v13-e102910-s001.docx-0-Item
Genes (6): BAG6, C6orf47, CLIC1, GPANK1, MSH5, PRB3

Column: v1.xml-Table_4-Item; humanfactors-v13-e102910-s001.docx-2-Unnamed_0; humanfactors-v13-e102910-s001.docx-3-Unnamed_0
Genes (5): C6orf47, CLIC1, GPANK1, MSH5, PRB3
